Paper: PMC10870443
Gene lists read by software from the paper's tables and supplementary files (Rummagene). Names were converted to human gene symbols, whatever the organism studied; row order is not kept.

Column: 12964_2024_1496_MOESM5_ESM.docx-0-S545A_HS-BG_vs_GAG-BG
Genes (12): PRSS36 ADAM12 MMP23B ADAMTS3 PRSS48 ADAM8 TMPRSS6 ADAMTS9 TGFBR3 MMP3 ADAMTS17 TIMP3
